Paper: PMC11191958
Source: Rummagene, which extracts columns of genes from supplementary tables. Genes are given as human symbols even where the study used another organism, and not in the table's order.

Column: medi-103-e38597.nxml-Table_2-Description; medi-103-e38597.nxml-Table_3-Description
Genes (41): HLA-DRA CSF1R PTGS2 KIR3DL2 HLA-DPA1 CD68 IL13 CD8B STAT6 ITGAM TBX21 IRF5 STAT1 IL10 HAVCR2 IL21 KIR2DL4 CCR8 CCR7 CD2 MS4A4A STAT5A TGFB1 IL17A GZMB IFNG LAG3 KIR2DL3 HLA-DQB1 KIR2DS4 VSIG4 CD1C CD3E TNF STIM1 KIR3DL3 KIR3DL1 ITGAX CTLA4 STAT5B CD79A
